Gene lists read by software from the paper's tables and supplementary files (Rummagene). Names were converted to human gene symbols, whatever the organism studied; row order is not kept.

Genes (2205): TJP1, P4HB, RPH3A, SHH, CNOT6, PGC, CNOT8, MAPK7, UCN, CATSPER3, COX7B, PIGS, FXYD3, CDHR1, LDB3, ARMC6, CYP2E1, PKIA, EDEM3, SMURF2, LAMTOR1, COPB1, ALDH1A3, WNT5A, HLF, MAPK8IP3, AP3S1, KNCN, NDUFA5, SLIT2, HES1, MYOG, CNP, TOP2A, DHX35, MAPK8, SLC25A5, PGP, ATP6V1C2, PELP1, DHX29, MUC13, RNF6, ITGB1, SCN10A, TP53, FOXB1, NR1H2, SEC22B, CDKN1B, TAC1, CRB2, PDGFA, ADRB2, KCNA1, DDAH1, CCNK, PSEN1, PRORP, KIF5A, GRIN3A, IGLL1, AKAP8, CLASP1, CXCL16, KCNE5, IDE, TIMM17A, PIK3CA, SCD5, ASH2L, FRZB, IFNL1, CHST14, MED14, MAP2K2, FBXO22, AVP, CALR, HSPA1A, GALR1, ACSM1, SPNS2, POLR2B, LAMA4, CHRD, WAC, MBP, BASP1, GABRA6, ZNF580, CEP63, TBC1D5, BTRC, ATP6V0E2, HAGH, MTCH1, ROCK2, LSS, SLC31A1, TGFBR1, PRMT1, GCDH, SEMA3G, TNFRSF11A, PRELID2, XRCC3, PYGO2, NLRP12, FHIT, TGS1, CD28, C19orf33, H3C13, DDX39A, FGB, VPS28, GLIS1, PINK1, CDC42, FCGR2C, SLC25A4, CSNK1D, CEMIP, FEZF2, GPC4, CCP110, FGFR1, PKD2, DHX38, ATM, F3, BCL6, CLIC5, RBM8A, FN1, DDR1, ADRB3, APC, BMP2, TRIM9, PPP2CA, ZBTB16, DUSP26, AP1S1, HOXD12, PHB1, PLCZ1, MGLL, BRD4, HADHB, NBN, XRCC5, SUFU, MYO1D, ID3, ADIPOQ, CCDC40, PCSK2, ABCD1, RAB14, PDE6D, LCK, POLR2J, NEK9, ITPKB, PPP2R5D, ADORA1, PLG, DRC1, RHCG, PTPN2, TRIM63, KLRC4-KLRK1, BDKRB2, PF4V1, CDY2A, SGPL1, MMP14, ATP7A, FES, USP48, NCOR1, VCAM1, SRSF4, RRP1B, TRIM25, PLRG1, CLINT1, FANCL, TFDP1, NCSTN, JUNB, CNTN2, TBX2, HLA-G, MKNK2, PRDM2, PNPLA8, ERCC5, CDK5RAP1, APLN, PLCG2, GAB1, SLC26A2, ELANE, TTC21B, PSMC3, PBK, CENPU, CLEC7A, MYOCD, RAD50, GNAQ, LIMS1, GALC, FOXH1, PIN4, DMD, CDK11A, NASP, PER1, TOR1AIP1, DGKI, GGT6, PDGFD, BCAP31, NVL, POU5F1, NR2F6, GJB2, AQP10, TFR2, FGF21, NET1, VPS4A, DNAJB11, UPF3B, ADH5, P2RX7, LSM14A, CPEB3, SLC9A8, GFAP, HABP4, DLX3, ATP2A2, NADSYN1, CD74, CAP1, AXIN2, PDGFB, OSBP, C2CD5, HCN1, ELP3, GHSR, CWC27, SYNE2, PSMD6, MT3, GPAA1, CTNNB1, UBA52, SLC7A11, IGFALS, MET, PAX2, NOX4, IRF1, HMX1, GATAD2B, NAPA, GOSR1, RPL28, WNT7B, QPCT, FGF14, NFKB1, SEMA3C, IFI44L, WDTC1, SLC34A2, PAFAH1B2, OR52E2, PPP1R15A, CASP2, HBB, DYDC1, RAB21, FKBP6, APOC3, ERAL1, DTNBP1, ARHGAP4, LAMB1, TBC1D16, PCLAF, DLL1, IFT57, TUBG1, PRKCA, C1QTNF12, RAD9A, TRIM33, TBL1Y, SEMA7A, EIF2AK2, PDLIM7, CTPS2, ATP5MC1, NOTO, LTA, NUP58, CLCN1, BACH1, FMO5, CUL3, VCX3B, GHRL, IFNE, BBS4, IFNA17, KNDC1, GAL, ACOX1, TAL2, CRIP1, CCL4L1, SIL1, PHC2, HSP90AB1, CREB1, TBCD, ERLIN2, TNC, CARM1, IHH, CHEK2, CHGA, LDHAL6A, P2RX4, HDGF, AGR2, SPACA5, CBX2, PAQR6, SPINT4, B3GNT5, MARK2, PSMB4, TIMM10B, SIX1, PRKCE, FKBP1B, SLC1A7, AIF1, NUCLEOLIN, GTF2A2, XBP1, UGT1A8, GPX1, HBEGF, PRPF19, CLU, UQCC3, SDK1, S100A9, APOC2, CABS1, EPB41L5, ARHGAP5, NBAS, EIF2B2, TIMM50, MRPL27, AZU1, WWOX, HTR2C, HOOK1, CAMK2B, CHSY1, SNAPIN, LBP, TWF1, FGFR3, CLEC4G, IL12A, CACNA1D, PHB2, GNG3, MYO1H, MYOD1, CCT3, TNFAIP3, C1GALT1C1, RSPH9, TNP1, BOK, IFI16, STK4, PEX2, CYB5D2, TUBGCP4, IFNA13, ACOT1, EGLN1, DKC1, COL6A1, TUBB6, ARG1, ITGA11, PTPN1, POP5, GALNT14, SNX4, ZNF516, HDAC2, GEMIN2, KIF19, WASL, EGLN3, EPB41L1, DES, HAT1, VRK2, NME7, SEC61G, ERN1, SNU13, STAG1, HVCN1, LTBP1, CLCN6, SEC22C, IQCF1, KLRC4, MITF, KIF13A, KIRREL3, DIAPH1, RPL36, CITED1, PSMD3, IMPA2, SERPINF2, SYF2, NTRK2, POLR2C, EDN3, COL9A3, WDR19, BDNF, WDR45B, ASPM, HIF1A, DCX, CCT5, PPP1CA, CAMK1D, CTTN, SLC5A8, ZBTB20, LAMC1, TOP1, APCDD1, RYR2, DDR2, MRPL20, TADA2A, NEDD4, TTLL7, TXK, POLR2D, ITCH, LAMA5, PSME1, SMAD2, OR52P1, CGRRF1, MTX2, MORF4L1, BMX, RERE, TDRD12, RBMX2, CHD7, NFYB, AJUBA, ARSA, TBCCD1, AADAT, GTF2H5, SIX4, SMAD3, RELA, LYPLA1, SIRT3, CNTN1, CD2AP, FASN, GALNT17, HRAS, RHBDD3, H4C6, NLGN1, RPSA, CD8A, GNA13, SLC44A5, KLHL20, NUS1, LHX2, IPO9, GABRA5, OS9, PRKAB2, CER1, ATF6, ETNK1, NDUFC1, HEYL, SRSF2, RRAS, TOMM34, LAMC2, GNAS, C8G, HMGCS2, COL4A1, SIX2, EXOC7, TMSB4X, PLEKHG6, CHUK, EPO, CHRNB4, HMGCR, NRP1, SLC9C1, OR4C15, ATP2A3, ARPC3, OR13C4, GPR21, IFT122, MCMBP, SYS1, PIK3C2A, PRKACA, PRIMPOL, RFTN1, KIF3A, PPARD, SLC19A1, ATCAY, NUP133, SLC2A12, TBC1D8B, SLC2A5, FETUB, OR5M11, VEGFD, DPEP1, TAS2R39, ABCB1, TCF7L2, ATIC, ZNF638, USP43, MAFB, AKAP14, AMH, VEGFA, LIF, MRE11, JAM3, DNAJC6, GTF2F1, C1QBP, SLC7A5, TRPC6, EDNRA, CPA3, MAP3K9, CALCA, LILRB1, MRPS9, SIAH2, TOMM20L, DNAAF11, ATP6V0D2, SLC44A1, STX2, ZMYM2, RPP25, CLCF1, PSMF1, CACNB4, FCER1A, COL18A1, RAD51AP1, NPPA, CYB5R4, CD34, SMG6, REPIN1, TRAF6, POLR1G, TEX15, STXBP1, TMEM59, PTAFR, CDC37L1, NR0B2, SETDB1, TGFB1, DNMT1, RPS6KA5, ADCYAP1R1, HRH3, RPS6KA2, GOLGA2, STOML2, RAB35, DOCK5, PTCD3, PIK3R1, NPS, SNCAIP, ZW10, GPI, RPE65, SMARCD3, HCLS1, GLI2, PLXNA3, TAS1R3, SLC25A20, SF3B1, ALG2, NEURL1, HSD17B4, SLC7A6, PYCARD, GNA11, HDAC6, SESN1, EOMES, NR4A2, GDF11, FAF1, SCN4B, FMNL3, DPP4, BAK1, FABP1, TUBA1C, PSMC1, SLC26A8, CASP14, PARP1, TMEFF2, OSTN, BCL11B, DIPK1A, CALB2, SEMA6B, AGBL4, NFATC4, ZIC1, NCBP2, CTBP1, SLC39A13, ERCC3, RPS9, TMEM67, NXF2B, ADORA2A, TAB1, CLIC2, ATG12, TP73, HCK, BRCA2, DACT3, OR8B3, CRY1, SPTBN2, CCT8, POU4F1, IDO1, CLIC1, XCR1, CAV3, NRIP1, SYTL4, RFC5, PSMD10, HNRNPC, PTEN, CDK5R1, NSD1, CHKA, VTI1A, BST2, HNMT, GLI3, KIF1A, AKR1C3, MAPRE2, MCF2L2, GRB7, RAB32, RAB10, FPR1, EIF4B, SERPINE1, PGM2, NRAS, NETO1, ARPC4, ESPN, PSMB8, SOCS1, BCL10, KDM5B, BTBD16, ABCC5, SNAP23, TLR4, GNAT3, PTPRJ, KIF23, GSK3A, SLC44A2, HAP1, AEN, LRRTM3, ARRB2, HKDC1, MGAT4C, UVRAG, OR2A14, SLC29A1, POLB, BBC3, PLK4, COL11A1, LRRK2, PPARGC1B, NDUFA2, NUDT19, ODC1, POLR2L, HSP90AA1, THOC3, CAPN7, SPINT1, DEFA3, OLIG1, CLCA4, RGCC, CASP8AP2, TAF11, PLCG1, GIP, H2AC18, PSMA4, TXLNA, GRIA4, MCUB, CERS2, SLC25A26, PSMB5, FUT6, ADAM8, TNFSF10, TSPO, H2BC14, KDM1A, CX3CL1, CSNK1E, ORC4, CX3CR1, ATP5F1D, TNFSF11, RAB36, RPL41, CLIC6, DSG2, FZR1, HAS2, UQCRB, COX7A2L, KRAS, PTBP1, CHCHD3, CLCN7, ACSL1, AMIGO1, PIAS1, ATP8A2, NDUFB10, ECH1, TRIM22, PARD6B, BANK1, LMO4, SCN3B, KRT8, BAG6, POLD2, SULT2A1, C1QTNF3, RFC4, ADORA2B, FOLR1, RPL18A, RTN4R, PATL2, NCOA1, LCE1B, BCL2, MYF5, ISL1, TMEM17, DLX2, ARHGDIA, TBX1, F11, NEFH, SOS1, AFP, KRT33A, POLA2, CUBN, TOR1B, SERPINB3, GJA8, NHERF1, CRHBP, HACL1, ASL, KCNB1, TNNI1, AP2B1, DUSP1, FBXO44, CHMP4A, IL6ST, DIPK2A, NCOA2, NOD2, SNX17, KMT2E, BBS1, IL4R, PIK3CB, MOCS2, MICALL1, MLLT3, CLDN8, TMX1, RGS19, TNFRSF10B, SIN3A, NUP214, PPIP5K2, IL17A, NDEL1, IRF5, U2AF1, SORBS1, ESR2, JUP, SKP2, TSPAN8, PSMA3, G6PC1, ARRB1, PDPK1, WRN, CD4, PIH1D1, UCK2, PTN, RBFOX1, ZFP36, SERPINH1, RAB11A, ATP1A2, CEBPA, LOXL3, DKK4, SPINK13, PTGS2, ITGB4, CDC25C, IL13, MAPKAPK2, JTB, PLAU, RDH5, PPP1R9B, PPP2CB, PKD1L2, STAT1, HADHA, LILRB4, STK3, SLC17A9, PDE7B, MYO5A, MSTN, TNFAIP2, CCDC88A, YBX3, AQP7, DUSP8, SWAP70, TGFB1I1, ODF4, NANOS2, ACTN1, SLC6A19, MUCL3, POU3F2, PKLR, HUS1, KCNJ6, SCX, PRKAA2, INCENP, GTF2H3, IFNG, FBXO9, TIMM21, MTM1, NCF1, DCTN1, MMP24, SLC8A1, PRODH, PRKCZ, RPL5, CHRNB3, SLC1A4, BRMS1L, GCG, TFAP2E, RIPK3, KCNN4, PSMD5, SNW1, PDZD7, BIN2, GH2, HLA-DPA1, SEMA6D, NPW, SOCS6, ENPP1, SYTL2, GRIK1, CPT2, NDC1, ALOX5AP, MSL2, TIMM13, FREM3, RASSF1, NUMBL, TP53INP1, RNF152, VDAC1, KIF7, ATP2B4, PI4KB, RNF216, UBE2L3, CACNG8, ABLIM3, SCP2, TXNL4A, DMC1, BMPR1B, EYA2, CAPN6, HRG, GATA2, CD248, MMP19, RIF1, RYR3, LOXL2, CSGALNACT2, COX11, SERPINF1, CYP4F2, TNFRSF13B, ZFP36L1, EPAS1, STT3A, CORO1B, PCF11, PAIP2B, CDH23, NTS, SWI5, ALKBH5, MLST8, TBC1D3H, DLC1, MED8, CRAT, GPD2, LRP5, URI1, RAPGEF6, CBLL1, ATP5F1C, TOM1L1, IFIT3, SMC5, IP6K2, NUDT16, ALOX12, DGKA, IL23A, PROK2, TCF7, DEFB126, H2AC20, PMEL, ROGDI, CTH, NOTCH4, AKAP6, MAP2K1, CHRNA2, FKBP4, ME3, PIGW, PPP2R5C, BCL2L11, CXCL13, DDX3Y, CRABP2, NUP62, VDR, USP5, MYC, CCL13, TLR8, MUC15, TRIM62, ATP6V1G3, SMYD3, ATP1B1, MICA, AP1AR, CHERP, HSPH1, SNAP25, FCER1G, H3-4, SEH1L, GRHL2, ARPC1B, RILPL1, MAPK8IP1, PFN2, TAPBP, GABBR1, SCT, RPL26L1, RYK, APOBEC1, CHRM5, PIP5K1C, TCHP, BLOC1S2, GSN, SLC6A18, PFKFB2, SYK, IL27RA, PXYLP1, ALDH8A1, RAN, COX7C, ERBB3, CNOT1, ACTN2, ACTN3, PRR9, SLC1A3, APOE, PSMB1, COL6A2, TET1, SEMA3E, HSF1, CASP7, CACNA2D2, DOLPP1, RANBP2, FGFR2, MYO1C, PAX6, PLAGL2, UGT2B17, IL2, CYP2C18, CDC45, CCDC88B, IL10, SNRPD1, QTRT2, INS, CHRNB1, PIM3, FAS, CHAF1A, COLQ, IGF1R, MRPL35, NOG, HTT, SNIP1, ABAT, FOXF1, KCNJ5, ETFB, CDC25B, PSMD4, M1AP, CATSPERB, SLC18A2, TIMM17B, AP3D1, PRAM1, BMP4, ALDH1L2, CERS6, KCNMA1, CCNE1, RGPD1, NTSR2, FLNA, DYRK1B, CHD8, ITPR3, EDN1, CAPN8, F2R, ABCG1, CAPN2, CTSH, SHC1, RPL36A, NSD3, INSM1, DCC, SLC1A2, RPS3, TOMM7, MAFF, GTF2H1, CHTF18, CNGA3, AP1G1, ZNF335, CD244, TNR, WASHC2C, H4C16, WNT6, CCNB1, DRD4, THSD7A, PID1, DCXR, ATXN3, TYRP1, VDAC3, OR2T10, KITLG, ARF1, SPAG5, GNAI1, SARAF, EXOSC3, GNG12, CACNG4, POLA1, HAUS5, BRAF, IFT56, PAQR9, APH1A, FGF10, PTPRC, TRIOBP, DBP, MSN, AGT, ID1, PLEKHO1, TP53TG5, FGF18, SMARCAD1, BMP3, BATF, GLYR1, DSP, TRMT61B, MCOLN1, CA14, SLC6A3, AXL, ARFGAP1, KCNAB1, RACK1, RBSN, RFWD3, EIF4G2, BPI, UQCC1, PPIH, DNALI1, RB1, PODXL, SCRIB, PDE1B, TNFSF4, TEC, MED1, CLIP3, TRIM15, MECP2, WFIKKN1, BNIP3, OAT, KIF16B, CENPQ, MED10, DDX3X, TRAPPC2L, CST6, FBXO5, TNIP2, KCNIP1, HNRNPH1, ILF3, DEFB132, PARK7, TNXB, ARNT, SLIT3, CYBB, IGBP1, RPL11, PURA, PRPH2, CCT4, PTPRU, CNR1, CENPP, TAS2R19, LMNA, AURKA, TWF2, YWHAG, NAGLU, NEO1, PPP1R9A, MEOX2, PTH1R, MYH8, ASCL1, TGFA, SNCA, FGF23, SMOC2, EGFR, SLC17A3, ABI1, SARNP, TYW1B, HECTD3, B3GNT8, PAK3, ZNF451, PDCD1LG2, KLB, CREBL2, KLRK1, ADD2, KCNJ3, LTF, HERPUD1, RHO, HACD1, MTHFD2L, CYP1B1, TNIK, APOA4, KIR2DL1, ATP6V0D1, DSCAML1, HORMAD1, CSH1, KMT2A, EGR1, CORO1A, HEXB, PRKN, PWP2, CYP17A1, ARIH2, KCNQ3, GSTP1, ASS1, IFT74, DLX4, NOP58, DGKH, FITM2, CAMK4, RASGRF2, GSTK1, ATP5IF1, CCDC78, USB1, SDC4, NDUFB5, RAF1, ERCC4, SCN1A, CYP7A1, PCYT2, HAND2, NEUROD6, ENO3, IQGAP1, GOT2, CD247, FAH, SSTR2, SRSF5, DCK, NRP2, NPFF, TINF2, TRDN, DNAAF19, SAP18, PRKCD, GPR88, PIK3IP1, FZD5, CYP1A1, TULP1, USP19, SMARCA2, GOLGB1, RSAD2, RAP2B, PARD3, SMURF1, TMX3, ANK2, UBE2V2, CYBA, PPP1CC, CAB39, EIF3D, PSMC4, LAMA2, MAP3K5, LRFN2, OTUD7A, PRDM5, NDUFA1, DRD2, NCS1, NDUFB2, GGN, PSMB9, ARHGEF19, IL17RE, KRTAP5-3, MEN1, MEGF8, RNF144B, PDK4, ACP5, FANCA, CHRNB2, ADH7, WDR81, AGAP9, GLYCTK, LGR5, FXYD2, JAG2, FANCF, SLC4A1, BMAL1, CDK6, SCN2A, HSPA9, GHRHR, GAD1, NMUR2, SDK2, CYP4A22, DAXX, E2F7, PAGR1, SEMA4A, CARNS1, TERF2, ATP6V1C1, AMPD1, CYP51A1, MAPK3, TJP2, AP1B1, TLK2, PIK3R5, PSMD9, AATF, SFI1, CTNNA3, CSF2RB, PSAP, RPL19, ALX3, NDP, SLC23A2, FGF3, PROC, MEF2A, ZNF569, GDF5, WDR12, ARFGEF1, CDK16, KLRD1, ERBB2, C3, GAPDH, HLA-DQB2, COL11A2, PRKCB, STING1, ARPC5L, TAAR6, SH3GL2, FOXO1, MMP8, BAP1, LEF1, IRF8, GNB2, EXOSC4, VPS11, PRKAG3, SDF2L1, MCF2, GLUL, IGFBP4, PI4K2A, H3C14, DNPH1, MYBPC3, DGKQ, AMBRA1, SCG2, FSCN1, PIAS4, TARBP2, H2AC7, SHROOM4, H4C14, EFNA5, PROS1, HAVCR2, AMOT, MMP16, PSMD12, RNF114, SPO11, RBM26, F5, TRPM1, LRRC8C, ADAM10, PYDC1, SLC6A2, THBS1, UQCR10, NFKB2, IFRD1, WNT3A, SPAG17, DLGAP5, TMEM102, SULT1C4, PITX2, IKZF1, HDAC4, HIC1, LIG3, CDH22, ZIC3, MSH2, KMO, HLA-E, KCNK2, BIRC5, RPGRIP1L, ATOH7, PPP1R12A, DNMT3L, PIK3R6, PCM1, KIF15, CPEB4, OR5B2, STK39, EPHA5, PRKACB, DKK1, BEST2, POFUT2, TINAGL1, GNAI3, EDIL3, TICAM1, CCL21, FOXL2, CIAO1, CAMK1, WIPI1, FGD6, SURF1, SLC7A8, BGLAP, SOX12, RPL38, MPP3, CHRNE, PSMD8, ARSF, ZC3H12B, FBXO4, LZTS1, FGA, RELB, KRTAP12-3, GTF2F2, IRAK4, CD86, USH2A, RTEL1, PIK3CG, ATP10D, SLC22A6, GRB2, LGSN, SPAG1, VEGFB, AASDHPPT, SPC25, HSPA8, CLDN12, TPRN, UBB, PIK3CD, DERL1, CENPF, HLX, RNF13, CDK5, SETD2, AP1G2, PLEK, STAT6, PSMD2, FOXP3, TNFSF18, EMX1, RHOD, AGER, ST6GAL1, ADRA2A, MTRF1L, AGTR2, AMY1C, ABL1, KLF2, OSBPL5, ENDOU, SPICE1, EPS8, RPL21, AP1M1, IRS2, PTPN11, H2BC15, PSMB2, CASP3, SETDB2, CDKN1A, EIF2B1, SPI1, NCK2, GAPDHS, PTPN6, UQCRC2, SOX9, GSTA2, PPARG, OGT, CAMK2G, PSENEN, CUL1, SFRP1, MUL1, FKBP1A, CDH11, KLHL10, UGT1A7, ANO1, AKT1, JUN, MB, RFNG, TGFB2, NLRC4, CYP2C9, STOM, RASA1, HEMGN, CXCR3, RTF1, CYP26C1, IL12B, FZD1, PCNA, PER2, EEA1, HARS2, HLA-DRB5, ASAH2, ST8SIA1, ABRA, HGF, PSMD1, PPP3CB, CD3E, CHRNG, H1-1, SMPDL3A, NPR1, TTF1, CTSV, INPP5K, EZH2, MYO6, UXT, STAR, DUS2, MORF4L2, MCFD2, DUSP5, EYA1, STRA8, DOK4, TBXT, MIEF2, ANO9, MAPRE1, DECR1, STOX1, PPT1, NR4A3, KIF18A, IREB2, CDKN2A, SLC1A1, WAS, MBL2, GABRR2, HSPA5, HK3, RARA, HS3ST4, CAV1, CTNND2, CHD6, TUBGCP2, ACSL3, BMP7, MRPL58, PRODH2, SH3YL1, CRH, B4GALT6, HSPA2, FADD, GRK1, C2CD4C, SCN1B, IL22, VIL1, CHORDC1, ARAF, ACSM2A, DLG1, PDGFRB, RHOC, CEP250, CCDC62, PLA2G15, ABCD4, YY1, MBD3, SHQ1, MYH7, TIAM1, EIF2B3, SRI, IGF1, LBX1, CDKN2D, NR1D1, WFDC3, KATNA1, GJA1, THY1, XPC, GNAI2, GSX1, NR2E3, CASQ2, H3C4, TACR1, ATP8A1, EXOC3L1, SLC6A7, TNFAIP1, ADAMTS18, CALM1, S100A8, IL4, ANXA1, BUB1, DAB2, CRYZ, REC8, TERF1, G6PD, CNDP2, NME1, TIPARP, FIS1, RPL27, CD7, IL36RN, CEPT1, PSMA2, COLGALT1, YWHAH, GALNT11, TREM1, PSMD13, E2F6, AQP1, HTR3A, APPL2, TAF9, RAPGEF3, INPPL1, IRF7, SET, CLN5, PLCB3, POLR2I, WDR75, SPOCK2, ASMT, THOC7, PLA2G4F, KCNN3, NRG4, GPR132, STATH, P2RX3, IL6, SNAI2, AOC2, LIN28A, CAV2, PHKG2, CCL14, CSRP1, ADAM9, CCL8, RCC2, DEFA4, KIF26A, ANGPT1, APOA1, CDH4, LEP, CALM2, KCNA2, BLOC1S3, RAD51C, BPHL, AGPS, DDX1, NKD1, HYAL1, FOXC1, AP2M1, GCNT1, NPBWR1, PLCB2, DLG3, PCMT1, KLRC2, ABHD5, WRAP53, GPC3, ART1, CA13, KCNIP4, GDAP1, LRP1, ALDOA, MBD5, COQ6, RASSF9, TGFBR2, FRS2, H4C1, UBXN2B, ALDH5A1, CALM3, HMGA1, BIRC2, CDK2, NDUFAB1, RAB3D, NPVF, SINHCAF, TSC1, ATP6AP1, MRPL15, GJC1, AKR1A1, AHCY, PSMB10, IRAK3, SOS2, HRNR, CYFIP2, TRAF2, PLEKHA5, NEFL, ZGLP1, SPPL3, ST3GAL5, POP4, PFKFB1, PSMB3, WNT1, ACADL, PLA2G10, BLOC1S4, SLAMF1, CEL, CD27, PIGF, YTHDF2, RPTOR, RPS28, CACNA1I, TGFB3, SPTBN4, GLI1, SLC4A3, SLC26A6, AKAP1, C2, LAT, PDLIM5, YWHAQ, ARF6, H2BC13, CORIN, HSD17B1, GAMT, SLC35D2, ETNPPL, PEA15, BIRC7, GRIN1, FAU, ENG, PARVA, IL33, CLVS2, PLAT, GATA3, ATP5PF, MECOM, MSH6, VASP, CTC1, CBX4, PIGT, UBE3A, GALR2, LIPA, SSRP1, GAL3ST3, TBP, ADAMTS7, DVL3, SEC16B, MCM4, TRPM4, ZNF366, PTGES, CXCL8, RASGRF1, SPESP1, H4C4, MAP3K1, IGF2, JAK1, AKR1B1, EFNA2, RPL10A, YIPF5, GADD45G, ANKRD1, FOXA2, HSD17B12, SERPING1, B4GALNT1, ADM, MBD3L3, ATP6V0B, BICD1, NTSR1, GPAT4, MNX1, MTOR, CXCL9, CFTR, RASA4, CCL4, HMOX1, NDUFB7, SPHK1, CLCNKB, PLCL1, HMGB2, OR56A1, CBFA2T3, OR2A25, MSX1, GRM6, SLA2, SFXN3, BPNT2, YARS1, EEF2, PLCB1, CTNNBIP1, CUL4A, MTRFR, IER3, KCNJ13, OTUB1, PKN2, SOD1, RBPJ, AXIN1, SV2B, NEIL1, CABIN1, HP, CALCR, MAP3K14, HMGA2, COQ5, ZNHIT1, SLC47A1, VPS26B, UGT1A1, CALML5, MRTO4, ALDOC, KCTD1, SYCE1L, MTFR1L, COX8A, CD36, EEF1A2, CCL27, IL17F, MYO18A, CERK, ANAPC11, H4C7, USP2, RPS13, RIPPLY2, IKBKG, NPY5R, ATP1A4, VAMP2, GPHRB, CD6, COL4A6, SIRT7, ILK, HTR2A, HSD17B10, BAMBI, PPM1B, RNF34, HTR3B, KIT, CTSG, FUS, ELP1, CDH13, PRKAG2, KLF10, ICAM1, ZNF681, OR56A5, OLIG3, MED30, MAPK1, CCNB1IP1, CYP19A1, MEF2C, BLOC1S6, PPP2R1B, RAB17, APBA1, ANO3, MIF, KCNIP2, CADM1, TBC1D24, MAPK10, STIMATE, AK4, GPM6B, GPER1, RMP64, CYP4A11, RAC1, MYO10, ATXN2, POLR3E, DNAJC5, IL1B, GNG2, SLC9A5, TCIM, CBLC, USP28, ASH1L, DNM1L, MAP2K7, ALDH3B1, CBX6, ADCY6, SYNPO, CRK, ACKR3, SHROOM2, KDM4D, ST8SIA2, GABARAP, NTNG2, FARSB, CD59, HLA-DRA, ABCD3, TAB2, HAAO, COMP, SLC8A2, HS3ST3A1, RPS27L, MRAS, PSG4, CYP26A1, HSPD1, TRPV4, PLEKHG4B, CEACAM1, SYT14, CLTCL1, MAPK8IP2, CCND1, TRIAP1, SLC39A8, REEP2, HIP1R, CNOT10, NRN1L, BIRC3, H4C8, ENSA, HNRNPK, CCL3, PAWR, MPP1, SLC6A4, CYP26B1, IRS1, TAF1D, NFATC2, MRPS22, KCNE2, ALKBH1, VAPB, HTR2B, KCNC2, RNPS1, SP1, ATP2C1, TRIM28, NSMCE3, LIMS2, MATK, FMN1, TP53BP2, ZNF350, HNF1A, BHLHA15, CDK1, ANK3, PRMT3, RAPGEF4, XCL1, SLC4A2, ABCA2, KEAP1, RPS27A, SPRY2, B4GALNT4, SPIRE2, IL6R, CCR2, H3-3B, VAV1, PPT2, CLDN5, CYP20A1, STARD3, EARS2, NGFR, ELOVL3, CARMIL1, CTHRC1, LHX5, SLC9A1, GCC2, PAFAH1B1, NCAM1, VLDLR, SRSF6, GAS6, IFNA1, TNFRSF13C, CAT, HAMP, EP300, SELENOS, RBM14, FOS, LELP1, SRD5A1, EZR, NR2C1, MC1R, SDSL, CAMK2D, WNT8A
Column: pone.0200003.s006.txt--ALDH3B2

Paper: PMC6049916 (part 10 of 145)
